Gene lists read by software from the paper's tables and supplementary files (Rummagene). Names were converted to human gene symbols, whatever the organism studied; row order is not kept.

Genes (9): ACOX1 CS GLS LDHA PKM S100A10 SDHA SHMT2 SOD1
Column: medi-101-e31493.nxml--Gene_symbol
Caption: 3 factors affect tumor development through the regulation of different pathways. years, respectively (Table **1**)  Expression, gene symbol, influence, site and regulatory factors of succinylation in tumorsGLS14-3-3ζ、β-cateninhistone H3LDHAS100A10HIF1、HIF2AGER/IL20RB/SAA1PGAM1、histone H3PKM2ACOX1SDHASHMT2SOD1CS

Paper: PMC9666091
